Paper: PMC7875333
Gene lists read by software from the paper's tables and supplementary files (Rummagene). Names were converted to human gene symbols, whatever the organism studied; row order is not kept.

Column: abe8146.nxml--Inoculum
Caption: a response to repeated anesthesia and intubation, on 0 and 1 days post-inoculation (dpi) (**Table 1**)  Clinical signs observed in African green monkeys inoculated with irradiated or infectious SARS-CoV-2.Animals were observed daily according to a standardized scoring sheet (19); the same person assessed the animals throughout the study. N/A, not availableIrradiated SARS-CoV-2Euthanized 3 dpi.AGM2SARS-CoV-2AGM4AGM5AGM6AGM7Recovered at 5 dpi.AGM8Recovered at 9 dpi.AGM9Recovered at 6 dpi.AGM10
Genes (8): LRRC8A, TCF3, PIK3R1, CD79B, IGLL1, SPI1, BLNK, SLC39A7
